Source: Rummagene, which extracts columns of genes from supplementary tables. Genes are given as human symbols even where the study used another organism, and not in the table's order.

Genes (35): IMPG2, KCNV2, KLHL7, LCA5, LRAT, LRP5, MERTK, MKKS, MKS1, MYO7A, NDP, RIMS1, RLBP1, ROM1, RP1, RP2, RP9, RPE65, RPGRIP1, RS1, SAG, SEMA4A, SNRNP200, SPATA7, TEAD1, TIMP3, TOPORS, TRIM32, TTC8, TULP1, UNC119, USH1C, USH1G, USH2A, ZNF513
Column: jmedgenet-2017-104791supp001.docx-0-HGNC

Genes (41): ADGRV1, CRB1, CRX, DHDDS, EFEMP1, ELOVL4, EYS, FAM161A, FSCN2, FZD4, GNAT2, GUCA1A, GUCA1B, GUCY2D, IDH3B, IMPDH1, IMPG2, KCNV2, KLHL7, LCA5, LRAT, LRP5, MERTK, MKKS, MKS1, MYO7A, NDP, PRPF31, PRPF6, PRPF8, PRPH2, RAX2, RBP3, RD3, RDH12, RDH5, RGR, RGS9, RHO, RIMS1, WHRN
Column: jmedgenet-2017-104791supp001.docx-0-HGNC_1

Genes (60): ABCA4, ABHD12, ACBD5, ADAM9, ADAMTS18, AHI1, AIPL1, ALMS1, ARL2BP, ARL6, BBIP1, BBS1, BBS10, BBS12, BBS2, BBS4, BBS5, BBS7, BBS9, BEST1, C1QTNF5, CA4, CABP4, CACNA1F, CACNA2D4, CAPN5, CC2D2A, CDH23, CDH3, CDHR1, CEP164, CEP290, CERKL, CFAP410, CFAP418, CHM, CIB2, CLN3, CLRN1, CNGA1, CNGA3, CNGB1, CNGB3, CNNM4, CRB1, CRX, CSPP1, CYP4V2, DHDDS, DTHD1, EFEMP1, ELOVL4, EMC1, EYS, FAM161A, FLVCR1, FSCN2, FZD4, PCARE, WHRN
Column: jmedgenet-2017-104791supp001.docx-1-HGNC

Genes (60): ADGRA3, ADGRV1, GNAT1, GNAT2, GNPTG, GPR179, GRK1, GRM6, GUCA1A, GUCA1B, GUCY2D, HARS1, HMX1, IDH3B, IFT140, IMPDH1, IMPG1, IMPG2, INPP5E, INVS, IQCB1, ITM2B, KCNJ13, KCNV2, KIAA1549, KIF11, KLHL7, LCA5, LRAT, LRIT3, LRP5, LZTFL1, MAK, MERTK, MFRP, MKKS, MKS1, MVK, MYO7A, NDP, NEK2, NMNAT1, NPHP1, NPHP3, NPHP4, NR2E3, NRL, NYX, OAT, OFD1, OTX2, PANK2, PCDH15, PCYT1A, PDE6A, PDE6B, PDE6C, PDE6G, PEX1, PEX2
Column: jmedgenet-2017-104791supp001.docx-1-HGNC_1

Genes (60): PEX7, PHYH, PITPNM3, PLA2G5, PRCD, PROM1, PRPF3, PRPF31, PRPF4, PRPF6, PRPF8, PRPH2, RAB28, RAX2, RBP3, RBP4, RD3, RDH12, RDH5, RGR, RGS9, RHO, RIMS1, RLBP1, ROM1, RP1, RP1L1, RP2, RP9, RPE65, RPGR, RPGRIP1, RPGRIP1L, RS1, SAG, SDCCAG8, SEMA4A, SLC24A1, SNRNP200, SPATA7, TEAD1, TIMP3, TMEM237, TOPORS, TRIM32, TRPM1, TSPAN12, TTC8, TUB, TULP1, UNC119, USH1C, USH1G, USH2A, VCAN, VPS13B, WDPCP, WDR19, ZNF423, ZNF513
Column: jmedgenet-2017-104791supp001.docx-1-HGNC_2

Genes (16): CERKL, CNGB1, CNGB3, CRB1, EYS, KIF11, LRP5, MAK, MERTK, NMNAT1, PCDH15, PDE6B, RPE65, RPGRIP1, TRPM1, USH2A
Column: jmedgenet-2017-104791supp001.docx-5-Gene

Genes (32): BBS2, BBS4, BBS5, CDH3, CERKL, CLN3, CNGB1, CNGB3, CRB1, CYP4V2, EYS, FSCN2, GRM6, IDH3B, KIF11, LRP5, MAK, MERTK, MKKS, NMNAT1, NPHP1, PCDH15, PDE6B, PRPF31, RGR, RP1L1, RP9, RPE65, RPGRIP1, TRPM1, USH2A, ZNF513
Column: jmedgenet-2017-104791.nxml--Gene
Caption: and additional findings that did not account for a molecular diagnosis for 18 individuals (**table 1**)  Confirmed CNVs impacting genes known as a cause of inherited retinal diseaseTRPM1PDE6BMERTKPCDH15KIF11RPE65USH2AEYSCRB1CERKLCNGB3NMNAT1RPGRIP1LRP5CNGB1MAKBBS2BBS4CDH3CLN3GRM6IDH3BMKKSNPHP1RGRFSCN2RP1L1PRPF31BBS5RP9 BBS9ZNF513 C2orf71 EFEMP1 FAM161ACYP4V2

Paper: PMC5800348
